Source: Rummagene, which extracts columns of genes from supplementary tables. Genes are given as human symbols even where the study used another organism, and not in the table's order.

Genes (2350): ARFGEF2 NCOR2 MBNL1 KDM4C TUBA1A DSEL ATG4C TCHP DIP2A PCSK6 PHIP UACA PICALM ATP11A AASS PRPF39 NRXN3 CEP290 KIF5B COLGALT2 WDR37 CCDC66 PLLP MBTPS1 EVA1C NSRP1 IFIT3 SYT11 SNRNP70 USP12 INTS6 DCUN1D1 PDE7A CRYL1 FAM53B GAB2 PIEZO2 SPG11 PCM1 CCSER2 RABGEF1 RAD21 CLNS1A CYB5R4 PAG1 LDLRAD4 LONP2 FAM168A SEMA4D ZNF608 GPSM2 RNF130 INO80D ST3GAL4 GATAD2B SPEN CHD1 RAB1A MYO5A VAPA SLC22A23 ZNF800 CLTA MINK1 SCARB2 PTEN ZZZ3 EVL TIAM1 RAP1A GNAO1 PPP4R2 CDK12 LPAR1 DIP2C RAB2A NEO1 POU3F3 ZNF462 USP48 FUS RANBP9 NCOA7 RAB3GAP2 ZNF518A PTPN12 CLCN4 CCNL1 SLC27A1 PRH1 ZFR URI1 APPBP2 CHCHD3 PELI2 SNX27 ETNK1 TMEM230 SFXN1 TBCD MAPT PTPRD ZMAT1 TMEM235 PLXNB1 MBOAT2 SEC31A ANKRD44 ALCAM SH3TC2 HNRNPD TCF12 WDPCP EXOC1 CDK5RAP2 DENND1A TSPAN5 STPG2 AFDN SPIRE1 ZNF721 RCAN1 RRBP1 ZNF493 PRP4K AHCYL2 NCBP3 TMBIM4 EML1 COG6 KHDRBS1 DNAJC1 SENP7 STMN4 CPM STAG1 CSTPP1 METTL25 CAPZB UNC5C FAM107B EHMT1 XPO6 MECP2 ABHD6 WDR59 RAPGEF5 TNKS BCAS1 NLK TRIM44 ZHX3 ATRN ITGB8 ZSWIM6 CFDP1 MSI2 WIPF1 PMPCB KIAA0232 EWSR1 CDK13 BICRAL FAM135A ATXN2 FAM13C KLF13 BOK RAP1B TFEB FA2H PI4KA EIF3E PUM1 PTPRF C12orf76 CAMK2N1 MOG SUGT1 EVI5L ZNF146 CDH20 ANKIB1 ATOSA PAAF1 RBM48 EPB41L1 MAP2K4 FTH1 ABCD3 DYNC1H1 NCOR1 NALCN TOP1 ADGRB3 AKAP10 SREK1 FAM222A NAV1 APTX C9orf85 SON DYNC1I2 VPS13D COPA STK3 POGZ ZNF708 ANKRD36 ANKRD26 SPRED1 SOX10 RASGRP3 HIVEP3 ARHGAP17 MYO18A UBE2E1 TMCC3 LYST PHTF2 NPEPPS MT-CO2 SLMAP DEK ACER3 PUM2 ADAM10 NINJ2 PLA2G4C KPNA4 LMBRD1 STXBP6 CHD9 CDK17 CCDC92 GPR37 DENND4C ATR DOCK5 TRMT13 KCNJ10 SPOP RPS6KC1 ZNF397 TRIP12 ZNF37A PTPRK UBE3A SENP5 MATN2 EPG5 REPS2 CSAD LRRC8B BIRC6 TBC1D32 ROCK1 PPFIBP2 PPP3CC DRC8 LRRC1 INSR CEP85L ARMH4 NRF1 CYP7B1 ARID2 RASGRF1 SNX1 MYRF KATNBL1 MDN1 UBAC2 PRTFDC1 OGA KLHL32 PIK3CB BRD9 PARP6 PPP1R12B STX8 GCLC PHF21A SNX9 SAMD4B RAB40B CCDC91 DICER1 CUEDC1 MPHOSPH8 C21orf91 MAP4K3 PSME4 SLC25A13 NDFIP1 RBM39 MAPKAP1 CYP20A1 DNAAF9 SLC25A26 SLC35E3 DYRK1A ARB2A GCC2 RBM26 SPECC1L ELP2 ZBTB44 SH3PXD2B ZDHHC17 CCDC7 HDAC4 RPS6KB1 SF1 BTD HS3ST5 MAG VPS50 HHIP RBL2 RPAP2 KIRREL3 GOLGA4 SPAST CLOCK STRN GALNT1 CLIP2 PBRM1 UBE2E3 MORC3 DCUN1D4 TAOK1 PACRGL RIN2 UBE2G2 FAT4 FOXN2 ERC1 ELL2 RBM33 CD22 RILPL1 SLC30A9 CBR1 SLC9A9 RNF169 ZNF326 ZNF506 RB1 SPIN1 PIK3R1 TRPS1 CSMD2 JAKMIP2 NDUFAF2 CPOX CEP192 PHF3 MTSS1 UIMC1 AUTS2 PLPP1 PRUNE2 SEC63 SEC24B SLC22A15 CSNK1A1 PTBP2 PTK2 CACNA2D1 UBXN7 TMEM144 TMOD2 ARMC8 SGCE IPO11 SAMD12 TTC21B ZFP14 ODR4 IMMP2L DCAF17 ATAD2B LRP4 SNX29 SEM1 SRSF10 XRN2 ARHGAP21 SCFD2 LDLRAP1 NEK3 MORF4L1 RNF144A ZBTB37 CALM1 RYK HERC3 AGAP1 ZFAND6 SLC38A2 UGP2 TNRC6B MEGF10 MFAP3L SH3PXD2A TTC17 CORO1C CNTNAP4 TCP11L2 KCTD8 ZSWIM5 WDR41 ANKRD13C CHST3 IGF1R YTHDC1 UHRF2 RAB28 CFTR QKI ZNF277 DENND2A SRP54 ZBTB16 SIRT2 KMT2C EXT1 TNKS2 TLE4 STX16 CPEB3 PHF20 PLEKHH1 CLDND1 APBA2 TMCC2 MARCHF8 PPP2R3C LIMCH1 SF3B1 SLC25A29 FGD4 HELZ EVI5 ADAM22 FIGN ZNF138 ASXL2 SH3BP5 NR2C2 MICU2 DDX46 CCAR1 LRRC8D PTGES3 LSM14A SPATA6 ASH1L MAT2A ANKRD12 RASA1 NIPSNAP2 RERE ZNF83 ABL1 SERINC5 NLGN4Y ANLN ARHGAP1 ENAH KIAA1958 GNAQ TSGA10 MSH2 WSB1 ARHGEF37 ZNF706 HDLBP ZRANB2 AP1G1 ADSS2 RHBDD1 MSH3 RSRP1 KAT2B MAP4K5 ZNF654 STAU2 ANK2 SMARCA5 GRAMD2B RELCH SRGAP3 HNRNPR PALS1 PIBF1 KLF3 IPO9 CHKA DPYD MARCHF6 YIPF4 CLIC4 MIGA1 CNOT2 SGIP1 MYO6 LARS1 SYNRG ARID4A INVS TATDN1 P2RX7 NDRG1 VSTM2B NOS1AP CCNY BICD1 AGAP3 SIK3 PER3 UBE3C IQCJ-SCHIP1 SH3D19 KRIT1 RASSF2 PRKCA ELOVL6 AIG1 HECTD4 NUCKS1 SH3RF1 SCAPER CRADD ELAVL3 MARK2 TPCN1 PIGC SEMA3B CHD6 KIZ AMER2 ABHD17B RBBP6 SRSF11 MTMR10 SFSWAP DHX15 SEMA3C CCDC88A ANKH LRCH3 USP9X MINDY2 TTLL5 TPP2 KIF16B SLC44A1 TM9SF3 CLASP1 DCAF8 KIAA1328 LRPPRC KIF13A HAPLN2 SHOC2 CDH13 PDE4DIP PLD3 CWF19L2 ADD3 FRMD4B NDUFS4 MYO9B KANK1 CHD7 PDK4 ABCA5 EML2 LPP CD99L2 CUL4A ZNF717 GATAD1 SSBP2 NOL4L NUP58 AMD1 MTR INPP5A CDC42BPA PBX1 STAU1 RBMX ABCA2 HERC2 COMMD1 MLLT3 INF2 TVP23C MACROH2A1 PRRG1 SYTL2 UBE2E2 ZNF365 ZDHHC11B KLHL3 ARHGAP35 HHATL MVB12B GPM6B ATP10B FBXL5 STAT3 APBA1 NAPEPLD ACSL3 LANCL1 H2AC6 CD164 YPEL2 LMBR1 TF NUAK1 AK5 ATP2A2 TBC1D15 TACC1 TMEM184B BCAS3 ERBB4 NFIX RALGAPA1 RALGPS1 LIN52 SGCD RFX7 ATP8A1 WDR26 DDX17 PEX5L ARID1B MITF MBP ULK2 SRCIN1 SORCS2 MAP2K5 PACS2 TRIM9 GSK3B PLS3 HBS1L SH3BP4 MAP3K2 SELENOP CERCAM NUDCD3 BLTP1 TMC7 PGAP1 NAA16 NEK7 ARFIP1 FER PCCA PMP22 COP1 SYT14 RPRD1A CDS2 PIP4K2A AGPS DEPTOR UBE2W DENND5B EXOC6B SETD5 GLDN FNIP1 ATP6V0A1 KRCC1 CLASRP ASCC3 LRRTM3 ZC3H6 ZFAND5 FEZ1 SECISBP2L FAM133B UBXN2A CLTC NDUFA10 XPO1 PFKFB3 ANKRD28 ERP44 CEP128 MTCL2 ZMIZ1 RSF1 TRIM2 ERMP1 RAD50 TRPC4AP CEP97 FBXW7 HMGN3 PHACTR1 HNRNPC ZC3H13 FOXN3 ARID4B ADK NFASC KPNA6 STARD13 USP34 DIPK1A PRKRIP1 PPP1R16B ANK3 ZNF292 SLC13A3 ZCCHC24 CHN2 TBL1X POLK PKD2 TRIO TSLIG1 GCA HBP1 CBFB RB1CC1 AGTPBP1 HOOK3 TTC28 DDX5 RNGTT SMURF1 PHACTR4 CDC42SE2 RNMT SIPA1L3 TMEM59 KCTD3 SH3YL1 KDM5A PRRC2B CYP27A1 ADGRL3 MBNL2 ATF7 FAM193A CYRIB SEL1L DIP2B MLH3 OSBP2 NAP1L1 PSMD1 TDRD3 NPAS3 ATG13 KCNH1 PPIP5K2 OGT APOLD1 FBXL7 MOSPD2 PPP3R1 TMEM117 TYW1 STARD9 FERMT2 LRIG2 ST3GAL5 AGFG1 MAPK6 ZFC3H1 TAF1D LMF1 TNS1 GRIA4 CNOT1 PPP1R14A SLC35F5 TRIM24 PLD5 DENND11 ZNF438 KDM2A MARCHF1 PIK3C3 ZIC1 KIDINS220 GPATCH8 NDRG2 PLP1 MGA ITFG1 FBXO21 MAP3K7 PIAS1 GOLGB1 FOXK1 MYO1D CREBZF FEZ2 SBF2 EMSY COG5 SFMBT2 C2CD5 DNMT3A SCFD1 METTL15 KLHL42 ZEB2 TFDP2 BBS2 SPATA13 ARMCX4 AOPEP DYNC1I1 POU2F1 SPATA22 ZNF148 ZNF609 FBXO9 NECAB1 DNAJB6 USO1 HIPK2 FBXO42 GRIA2 CTTN PTPRJ BTBD9 PREPL NEK9 DIXDC1 TMEM245 HERC4 BAZ1B SLC1A3 SEPTIN4 CD47 RAPGEF6 SMG7 PIAS2 SMIM14 DOCK9 C1GALT1 ASTN2 TBCK MTMR3 NR1D2 VPS53 SAFB PHKB SREBF2 PPP4R1 RABGAP1 PAIP2 WDFY2 SEPTIN2 XYLT1 PKNOX1 HERC1 PPP2R5A MAN2A2 NHLRC2 SEC62 SLF2 NFIC BTBD8 PLPP3 NUMA1 VEZF1 SMARCC1 STRADA AP1S2 ABCA8 ZNF483 MED13 FAM120B PRMT3 CMSS1 HSP90AA1 FNDC3A TIAM2 EEA1 ATRX PHLPP1 CDC14B GAS7 TSPAN15 ANP32A ZBTB1 YTHDC2 PHF14 RNF13 SPIDR TOB2 MAN1A2 ANAPC16 MARCHF7 GRB10 BMPR1A ARIH1 UBR4 GNAI1 HIP1R TBC1D12 PPFIA1 MTUS1 FKBP5 GPR137C NEK1 GPI USP31 PPP2R5E EPM2AIP1 UBA3 ATM CERT1 CREB3L2 PHYHIPL CBR4 SHB KPNA1 SMARCA2 SIPA1L1 TEAD1 SNX13 ARHGEF10 INPP1 CNKSR3 TMEM63A AEBP2 CDH2 MTCH1 ABCC5 TSC22D1 SMAD4 ADIPOR2 NFX1 ICE1 NIPA1 FRA10AC1 CAPZA1 USP8 SPOCK3 DGLUCY RICTOR CADM1 ZDHHC20 EVI2A SHROOM4 TSC22D3 DNM2 RABEP1 WWP1 NDUFS1 ITPK1 FAM13B NPLOC4 NAA15 SIK2 CPEB4 RALY FBXL4 ATXN10 CTNNA1 CHORDC1 CDKAL1 TJP2 IFT80 PRR14L CUL3 PSEN1 JAK1 ATG10 MT-ND3 APIP ZKSCAN1 KMT2E ZNF521 AFMID DLC1 VTI1A KDM4B FAM169A UVRAG CUL5 SPTBN1 GARRE1 PON2 NSUN6 RTKN ZNF644 BRAF PDE8A ARGLU1 SEPTIN8 YEATS2 RAB11FIP4 EP300 ATXN1 SOS1 PSIP1 KCNMB4 SLC24A2 CCP110 SYNJ2 DYSF NKAIN2 RBM28 ATP11B SLC23A2 MICAL3 CAPN3 PDE1A SRGAP1 TRIP11 DOCK4 MCCC1 SLC39A11 TSC22D2 CRYAB TENT2 EDIL3 TASOR SLC10A7 HNRNPU ZNF91 FBXO7 TPPP ANKS1B GRM3 ZNF33A SANBR KLHL4 ARHGAP22 GANC CRYBG3 VRK2 GRID1 KIAA0319L MAPK8 UMAD1 AP2B1 KIF5C PPP2R5C LRRC63 HTT KLHL2 ARHGEF2 NUFIP2 RSBN1L ANKHD1 MKRN3 RHOT1 RSRC2 RAB11A CDH8 SRRM2 SPNS2 LRIG1 CDK19 ARNT2 WASF2 ACTR3 REEP3 AMN1 PPP6R2 PNISR GPBP1L1 MTFR1 PJA2 LTN1 HACD2 LSAMP UBE2B STAM2 PRKCE APC ATP2C1 FTL RTN3 JMJD1C ZNF680 SYNDIG1 UBE4B CAMSAP2 PTGDS PROX1 LMTK1 LDLRAD3 SPTLC2 RUFY2 STT3B UBE2K KLHL24 SORT1 DBNDD2 TNIK NEMF CPD LCOR CLK1 MFF UBA6 PRPF40A TLN2 SND1 AMBRA1 HEPACAM NAV2 PDCD6IP PRKN ENOSF1 FBN1 ADAMTSL3 KIAA1755 GALK2 NUP160 CCNT2 HNRNPA3 SRSF4 PRRC2C MAST3 MPDZ KAZN IGSF11 CSDE1 PDZD2 FNTB TSC1 ERMN TPD52 NCOA6 PPM1H RFTN2 LITAF XPO4 LANCL2 RAF1 AKAP11 MAML3 SUPT3H DHX29 TRA2A TIA1 DENND5A SPATS2L BTRC APP PTPN4 STAM TULP4 PSD3 TARS3 MPC1 SESN1 USP14 DCAF6 MYO9A RBBP4 ACACA FAM177A1 CNNM2 NRDC ARIH2 MTX2 HECW2 ASAP1 GARNL3 TTC14 SS18 CLCN3 OSBPL1A SPG7 COA1 ATF2 ANKRD36C YWHAE WASHC5 AP3B1 GLUL PRKACB TPR FNBP4 PHC3 TAOK3 ANKS6 ANKRD10 SAFB2 RNF217 ST3GAL3 TBC1D22A ORC4 GLTP MICU3 PRMT2 MOB3B CERS4 USP47 UBR5 MCPH1 MOBP TP53TG5 PAPOLA ELOVL7 HEATR5B OTUD7B ACAP2 RTN4 L3MBTL1 CASK MCF2L RBM25 SESTD1 MAL IBTK EMC2 DIDO1 KNOP1 UBR3 ENDOD1 PXK S100PBP PTN RFX3 PGBD5 DPP8 OSBPL9 ZNF565 NFAT5 SEC14L5 SECISBP2 PPM1K MPRIP INO80 BPTF TBL1XR1 TBCA WNK1 AK3 PAPSS1 CLIP4 FCHO2 MFN1 LIPA ZNF718 WWOX ASPA C6orf89 TLK1 RHOBTB3 TAF1 CDK18 MBD5 AKAP9 TMED10 ITPRID2 PLCL1 RAB30 RAB11FIP2 PRKCQ HNRNPA2B1 TRAPPC9 GPATCH2L PPP1R12A KPNA3 RFFL CPQ PDXDC1 PDE4D BAZ2B IARS1 GCNT1 SMC5 IRF2 ZNF782 FNIP2 N4BP1 PLD1 ATP1B1 KIF6 DNM1L NLGN1 NKTR WRN TAPT1 TRA2B CEP350 NF1 MTURN THOC1 TNPO1 PWWP2A ITCH TAX1BP1 MTREX INSYN2B LARP4B CNOT6L SMC6 KANSL1L BCLAF1 NSD2 RBM6 ZNF451 AHCTF1 SPP1 VWA8 ACTN2 TAB2 VMP1 MPP2 MICU1 ZHX2 RNF149 SPOCK1 PIGU SUZ12 MRPS5 TTL CTTNBP2 DDX6 CREB5 SLC4A8 PTPN11 ARFGEF3 PPFIBP1 NCKAP1 SEMA6A PRDM2 NAA25 RCOR3 DNM3 CILK1 WDR20 PIKFYVE CAPS2 CRYZL1 TMEM123 SHC4 DLG1 FYN PDSS2 FIP1L1 TMEFF2 SUN2 ZZEF1 SLC11A2 DPF3 MTERF1 ITPKB HNRNPK BBS9 PADI2 CASD1 PKP4 RBFOX2 ARHGAP5 PKN2 PIK3C2B HYCC1 MED27 IVNS1ABP HIBADH ZFAND3 TTYH1 KIF1A TANGO6 TCERG1 UPF3A BCKDHB SGK3 ADNP THADA TUT4 SACS CAMKMT ELF1 RHOBTB1 NBEA SH3GLB1 SOBP NTRK2 NT5DC1 PTPN13 CYP2J2 BDP1 SERPINI1 RLF APLP1 EEIG1 DENND6A CARF ENPP2 ICE2 PRKDC KTN1 ZMYM5 ITSN1 ZXDC WDR33 CNTN2 AAK1 TRAPPC10 FANCL SGMS1 USP32 CA2 BORCS5 PUM3 FCHO1 PAN3 TMEM131 PPP3CA SNX30 APBB2 R3HDM1 ZNF780B BMERB1 HDAC8 PIK3C2A EIF3H USP24 CDYL FUT8 FOXP1 WASHC4 L3MBTL4 LATS1 LCORL ACAD11 ACSL1 CDC16 MEIS2 CTNND2 TRPM6 FUBP1 RARS2 FGFR1OP2 SASH1 CAMTA1 LHFPL6 MFSD6 EHBP1 TMEM50B TRAPPC12 CSNK2A1 ZNF207 KCNH8 FAXDC2 CEP164 KANSL1 LIFR FAM171A1 MRPS31 BCL2 CPNE2 CREB1 COBL PURA USP15 CNTNAP2 DSE JAM3 CHD2 UBR2 CDIN1 NPHP3 GALNT13 CDKL1 ACBD6 PREX1 ST13 TCF20 LRRC7 NFIA TSEN15 CBFA2T2 ALG13 VEZT VPS41 ECPAS WDR70 RSRC1 FRYL R3HDM2 FOLH1 SVEP1 PHC2 EYA3 ACIN1 SMAD2 ELOVL5 FKTN TRPM7 EXOC4 SCD5 PCNX1 RNF111 CEP95 DAAM2 TTBK2 PDE1C LRRC4C SRSF5 CSPP1 ENOX1 NR3C1 MAPRE2 LIMS1 RTN1 CPEB1 GLS EIF4G3 ELP4 GTF2I ORC2 RFC1 DNHD1 MXI1 PLEKHM3 NCKAP5 RNF213 SETX PIP5K1A ARHGAP32 CALD1 ARAP2 ASB3 CLEC16A TJAP1 IKZF2 MIER1 OPA1 PRIMA1 STX7 CCPG1 FARS2 CBLB CADM2 SOX2 CSGALNACT2 NHLRC3 ZNF248 ADCY5 NCOA2 STX18 KCNJ2 WAPL UBE2D3 BABAM2 FUBP3 HUWE1 KMT2A ANKS1A SIL1 SLC7A14 WDFY3 FBXW4 KMT5B ADARB2 NXPE3 MACO1 KLC1 NIPBL MARCKSL1 ZMYND8 PRKCZ RAB10 ZBED5 REPS1 PPP6R3 TTC3 CNOT4 CCDC122 FARP2 DSCAML1 FBXW11 SMYD3 RALGDS DMXL1 BCL2L1 DZIP3 DIPK2A SLC25A27 RPS6KA2 TUBB4A GDAP1 KANTR BTBD7 STXBP3 CDC27 DNAJC6 VPS13C ITM2B BRD4 UGT8 NIN SLC20A2 WDR44 NUMB ZNF704 ZC3H12C ALMS1 LGR5 NUP214 RALGAPB ZNF529 ERI3 OSBPL8 DENND4A PPHLN1 CHIC1 PEAK1 AKAP6 DNAJC13 PIGN AFG2A TANK RNPC3 HIPK3 TMEM87A RHOU EFHD1 UNC5B FTO STK39 EPS15 PPP4R3A CDH11 KIF13B CSTF3 SP4 SCLT1 SLCO1A2 LRP2 NSMCE2 BBX TMEFF1 ADAM12 ILKAP KAT6A XRRA1 EPB41L2 TYW1B FMNL2 NFE2L2 SP3 BOD1L1 FAM222B PAXBP1 AUH VPS35L GBF1 NAP1L4 SDCCAG8 FAR1 MAP4 PSAT1 CUL1 ELF2 ZFYVE16 SYT9 IQSEC1 WAC AGO2 DHX36 XPA AKT3 TOM1L2 CALM2 B3GAT1 EPC2 YME1L1 ADAMTS18 FGFR2 FDFT1 CRTC3 SMG6 HIVEP2 COL4A5 TERF2IP NFATC3 TECPR2 LYPLAL1 USP37 UNC79 MAN2A1 PIK3CA ATXN7L1 YY1AP1 SCGB2B2 NPRL3 VPS54 SUCO DST NKX6-2 RGCC KAT6B PTCD3 TMEM14B PRR5L GRIK4 HMGB1 CNTRL KATNIP SMCHD1 QTMAN PPP2R2A MON2 HNRNPDL SFPQ PRKAR2A SEMA6D TRAPPC8 KIAA0586 ZCCHC7 ANKRD17 RAB6A PCMTD2 GOLM2 CNDP1 ZNF431 CHADL NIPAL3 FAF1 ACYP2 ASPH TRIM13 MEIS1 FNBP1 BRD7 DCAF5 UBE2H PTPRS TMTC4 CRBN ZNF536 YWHAQ RC3H1 CD46 KIF1B NCAM1 DPH6 LRP1B LAMP2 DAZAP1 PDS5A DYNC2I1 ESRRG RBPJ CPPED1 DPP6 PNN ANKAR ZNF254 SQSTM1 DHX9 ST7L HP1BP3 PLEKHA1 ATG7 DLG2 SLX4IP MAPK10 RGL1 NTM XPO7 ATF6 CENPC CNP CDC42 PTPRA NOVA1 TRRAP PPP1R21 NSD3 OLA1 LDB3 HMBOX1 PTAR1 ATE1 CUX1 ANAPC5 QDPR TUT7 VGLL4 ERBB3 KLHDC1 TOP2B MTAP BACH2 CFLAR CECR2 CEP170 GPRC5B SH3KBP1 PPFIA2 MAP4K4 NR3C2 UGGT2 GREB1L DNER PDCD4 U2SURP TTC7B RPS6KA5 WWP2 DMD RORA RAB7A REV3L XRN1 ANKRD36B PCDH17 STIM2 TTLL7 MSL2 KIF3A MAPK1 MARK3 SVIP ZMYM2 BRWD1 ARHGEF7 PTPRE DTNA NDE1 AMPD3 TMCC1 THOC2 LAMA2 DMTF1 PAK2 ZC3H14 FOXO3 SH3GL3 LARP6 LUC7L2 MCF2L2 BRD10 IFT88 PHYKPL UBE2R2 DNAJB14 CELF1 FBXL20 NDUFAF6 CPEB2 TTC27 RABGAP1L SRGAP2 TTLL11 POLA1 ROBO1 OCIAD1 TMEM260 TIAL1 MTMR7 CCDC82 ARFGEF1 SKIC3 TTC7A CHM TESK2 PCGF5 PCBP2 SRPK2 OMG POLR2J3 CLDN11 TMEM135 CAMK2D NEGR1 NFIB TMTC2 UBQLN1 TRIM33 NUP98 ENO4 RASGRF2 FBXO32 PDE4B HSD17B3 ANAPC10 TANC1 SLC12A2 ITGA2 MAP3K4 RYBP TMEM181 UBE2G1 ST6GALNAC3 USP33 NUP133 PMS1 EXOC5 ZBTB20 ACSS2 PAFAH1B1 TTC19 CDKL5 USP40 ANKUB1 DNAJB2 GNG7 EPB41L3 SPAG9 RAP1GDS1 GAPVD1 SHTN1 DAPK2 ZMYND11 DPYSL5 PLAAT3 WHRN ABI2 NASP SLC31A2 ATP9A GPBP1 BACE1 EPC1 KSR1 ACTN4 RAD51B SETD2 TMEM165 ARHGAP23 PLXDC2 HEATR5A TANC2 UPF2 FBXL17 TCF25 MAPK8IP3 SPART INTS10 FHIT C10orf90 UBE2D2 DOCK10 RALGAPA2 PPWD1 ZBTB35 CIRBP MAP7 SLAIN1 PPP2R2D BIN1 SERPINB6 DYM MYSM1 RCAN2 CDC73 TBC1D5 ZDHHC9 HYCC2 SRRM1 ZNF638 CTDSPL2 CCNH RPTOR PPP1R9A TET2 TMBIM6 TXNIP CCNL2 RNF38 TFCP2 UBL3 MKLN1 BTBD3 KIAA0930 ZFHX4 MYO1E SNCA MTHFD2L SNX14 ABTB2 TAFA5 S100B ACSL4 UBXN4 AFF4 WDR7 AVL9 ZMYM4 KDM6A FAM120A N4BP2L2 MAGI2 ZCCHC2 SLCO3A1 HNRNPH3 LNPEP HIBCH MFSD11 LUC7L3 COMMD10 FRMD5 SNX19 POC1B MDM2 ARMH3 GPHN ANKRD18A LRRFIP2 TAF3 MED14 GCFC2 ZRANB3 MED13L RAPGEF2 CXADR KDM3B NAIP CANX GRID2 PPM1B NDFIP2 EPN2 RNF115 SSBP1 RASSF4 PRNP CARNS1 PPP4R3B PCMTD1 EXOC6 SCAF8 CPSF6 FCHSD2 PPP2R3A AFF1 SELENOW ZNF280D G3BP1 REV1 RBM5 CTNNA3 EZH1 MACF1 TRMT11 RAB21 ZDHHC14 CTBP2 FOXK2 TUBGCP3 PNPT1 SLTM SHPRH EPS8 LHPP TNRC6A USP22 TTYH2 ANXA4 ATL1 SUMF1 GSN PPA2 IL6ST KIF2A JAZF1 EMC10 ZNF827 UTY PARD3B POLR2F ELAPOR2 HDAC9 FTCDNL1 HSD17B4 ADAM19 ARL17B RNF170 PSAP PHF20L1 MAP1B SLC35D2 MIB1 MDM4 EEPD1 PARN EXOC2 SLC25A46 SOS2 MAGI1 MRTFA STAT5B TRPC1 ST18 TCF4 PSPC1 UBE2Z TASOR2 CMIP DTNB CSRP1 ITGAV ABCG1 TJP1 CDK8 DCAF10 YWHAZ DOP1A RAB3GAP1 PDE5A SMARCAD1 ANKRD11 TIMP2 UBE4A SMAP1 STXBP5 TSTD3P PLEKHB1 ZNF652 STAT2 RIC1 ATP9B GTF2F2 HDHD2 UBN2 CAPN7 DOCK1 DPYSL2 TRIM59 FUT9 TMEM64 HSPA12A DUSP16 ITSN2 TMEM98 HNRNPH1 HLCS MEGF9 CYTH1 AGO3 C1orf198 RNF220 SPPL3 USP54 GOLPH3 GIGYF2 TTC1 FOXO1 SSH2 SCD XRCC5 LARP1 PPP2R2B SLC48A1 HIP1 ZNF655 RTTN MEF2A HNRNPM MGAT5 SNAP23 MRPS28 CREBBP SEPTIN7 WASHC3 KLF7 TAF15 FAIM2 MYCBP2 LSS PHACTR3 ASAP2 TET3 SCAF11 ELMO1 MTDH PDS5B JAKMIP3 FXR1 NSD1 MAPK14 HECTD1 PPIG PTPDC1 CLMN GAREM1 SPECC1 HTRA1 GAB1 LRBA SLK NDST1 SENP6 NPC1 NUBPL ARL8B SEMA5A MNAT1 ZNF532 SLC38A9 PREX2 C11orf58 DGKI FRS2 GOSR1 CHD4 CYREN FOXJ3 RECK ARID5B RNF216 ABHD12 YLPM1 AGPAT4 RANBP2 ATF7IP CREBRF RIF1 ZDHHC21 HACE1 METTL16 IWS1 CCDC144A CTIF STRN3 RETREG1 ASXL1 CD55 PTP4A2 GALNT2 ADAM17 TNRC6C ARID1A ZNF160 GNB1 BTAF1 PHLDB1 LPGAT1 PLEKHG3 PWWP3A RPRD2 OPALIN UBR1 NAALADL2 PLPPR1 GLCE ATG2B ZNF24 KIF21A WDR11 DYNC1LI2 NT5C2 MAD1L1 LARGE1 FAN1 AHI1 SMG1 VPS8 CWC27 RUFY3 NAA35 CAST CDC42BPB RAB3IP SGK1 ANO4 TXNL1 PALM2AKAP2 NCOA1 FAM124A CPLANE1 SSBP3 ZBTB38 PEX3 PPP2R2C GLG1 SLC6A1 DGKD PCF11 CORO2B MBTD1 JARID2 MAML2 FAM228B ERCC6L2 FGF1 STAG2 PBX3 SNX6 CEP63 STOX2 CXXC5 GATM ASCC1 BNIP3L DIS3L2 CAB39 NSL1 CLASP2 CGGBP1 MLLT10 YY1 AFTPH ENOX2 ZER1 MTMR2 PTMA CDH19 DOCK3 EP400 TOGARAM1 APBB1 ADD1 CDK6 ERBIN OTUD7A LUC7L DTWD1 IQGAP1 NBAS RASA2 APPL2 DDHD1 UQCC1 CYLD VPS13B FBXO11 SLC5A11 RDX NBEAL1 CAND1 TLK2 PCCB NCAM2 MAX NFKB1 LRP6 ZNF407
Column: 41467_2024_47867_MOESM12_ESM.xlsx-CI-PD_oligo04-primerid

Genes (1558): VTI1A KDM6A SPPL3 EXOC4 SMARCA2 PIGU RNPC3 TECPR2 GOLGB1 PSIP1 RHOU DDX17 PPP6R3 NAPEPLD REPS2 ARHGEF7 NDRG1 INF2 KNOP1 PBRM1 OPA1 ZNF608 STRN3 BCAS3 MT-ND4 ZCCHC7 REEP3 PAFAH1B1 CAPN7 PLPPR1 ITSN2 USP32 INSR USP9X DYNC1I2 ELL2 RSRP1 NF1 LUC7L3 RBM25 HDAC9 MFSD6 NFIB PLEKHA1 KIF6 RPTOR POLA1 THOC2 VPS13B TIAM2 MBNL1 FBXL20 GPR37 CLK1 CALM2 WDR33 NTRK2 IKZF2 ITGA2 ZNF609 TIAL1 SRRM2 ASB3 RAB3GAP1 TJP1 ZBTB38 PRTFDC1 ATXN1 TENT2 DOCK9 ZSWIM6 FCHSD2 DMTF1 SGIP1 RSF1 ERI3 DENND5B PCMTD2 CLASP1 ACSS2 SH3D19 MEGF9 HP1BP3 LRP2 TRPC1 AMBRA1 VAPA RASGRF2 RUFY3 BCL2 ARIH2 ZNF644 SAMD4B PDS5B UBXN4 ATE1 SOX10 PIK3CB NALCN TOP1 SEPTIN2 DNER QKI TOM1L2 HECW2 PON2 SRCIN1 KDM5A RAPGEF5 RICTOR BPTF CAPN3 MT-CO1 SNRNP70 AEBP2 MAPT MICAL3 NPHP3 SVIP SASH1 CAPZB PPA2 ADD3 RIN2 RASGRP3 PLD1 ZNF493 BTBD7 PTPRJ CYP27A1 ATF7IP POLK MARCHF6 SRSF11 DAAM2 PHC3 PTPN11 TMEM144 PHACTR3 HHIP ZXDC DNAAF9 ACAP2 NUFIP2 FAM53B KCNMB4 ABCA2 FBXL7 PIBF1 RAP1A HECTD4 TRIM59 PRKCE PHACTR4 SYNJ2 AUH ARMH3 WDFY2 ENDOD1 STXBP5 EP400 NFIX MT-CO2 CPQ ZBTB44 FIGN C2CD5 SLC20A2 SNX30 TASOR ADIPOR2 HMGB1 ADAMTSL3 PICALM RAB11FIP4 CYB5R4 PCSK6 ATAD2B WWOX ERBB3 GALK2 BRAF LRRTM3 PBX1 SLC12A2 RNF144A CYTH1 SPOCK1 C10orf90 CDC42SE2 RBFOX2 STAU2 VWA8 SLAIN1 FOXN2 FERMT2 EHMT1 ANAPC16 NUBPL ADCY5 LIFR ARHGEF2 EEA1 KIF5C PACS2 MPRIP GPATCH8 GPBP1 ZFAND3 CDK6 MFAP3L VPS13D CDC73 SCAPER CA2 SF3B1 RAB10 STXBP6 MEIS1 TMTC4 MT-ATP6 SFMBT2 KLHL2 LDB3 RCAN2 GNAO1 ABCA8 STXBP3 GREB1L ENPP2 DNAJC6 POU2F1 SNX1 PRKDC ELF2 ZNF704 FNBP1 IQCJ-SCHIP1 ALCAM TTC28 TRMT11 TDRD3 FAM171A1 WASF2 ZBTB16 CD55 PRUNE2 ZNF462 AVL9 SELENOP ZNF706 ATF7 CDC14B KDM2A CCDC122 MAPK8 SEPTIN7 SLC38A2 SEMA3B TBCK CSMD2 TLN2 PUM2 SGMS1 MAP4K4 ACSL4 DYSF SH3BP4 ZNF708 MTMR2 YTHDC1 ATP11B DLG1 NFE2L2 KIDINS220 MTCL2 TTBK2 FBXL5 NPEPPS UGT8 HNRNPDL RALGAPA1 NCOA2 BICD1 DDHD1 FXR1 TOB2 SKIC3 LCORL DAPK2 CAMK2D FOXK2 OSBPL1A SLC22A15 ATP2C1 CDH19 SLCO1A2 RAP1GDS1 SLC44A1 KAT6A NRXN3 CCDC7 CPM ANKRD36B UBE2E3 FBXW11 AFMID ANKRD36C DYNC1LI2 SCAF11 TIMP2 SORCS2 RORA NTM TOP2B SPTLC2 CPNE2 COPA HERC3 CCDC88A RBL2 TMCC1 DGKD ZMYND11 SIL1 UBL3 SYNDIG1 SLTM CASD1 PPP2R5A FARS2 MT-CO3 CLIP4 ZDHHC20 SGK1 SYT9 MFF FAM222A MYO1E RETREG1 FRMD5 UBE3A CPEB4 SCFD2 SPOCK3 KIF1B IGF1R ADAM10 CORO2B PRR5L KRIT1 GNAQ UBR2 MAP2K5 SEPTIN4 YLPM1 RGCC SIPA1L3 BAZ2B CHD9 TBC1D22A UBR3 TOGARAM1 TRIM9 RYBP FOXP1 CCDC82 USP34 TAF15 TMEM87A RB1CC1 KIAA0319L THADA NUP214 HIPK2 TLE4 SLC35F5 PRP4K MAP4 IFT80 MIB1 RILPL1 ELAVL3 SBF2 RNF220 USP47 UBE3C RABGAP1 USP33 EPC1 MTMR10 AK5 GATAD2B APC CHCHD3 DOCK3 WDR59 NAA25 MAG QDPR FER PLA2G4C FGFR1OP2 KLF13 UBR1 TTC7A PDCD6IP UBR5 UMAD1 EXOC6B MDM4 BTBD8 GAS7 SLC25A27 RBM39 CERS4 KANTR SLC31A2 MNAT1 TMCC3 KIAA0930 UBE2H HDAC8 HNRNPA2B1 LRP1B CHD7 TBL1X PTGDS CWF19L2 VMP1 IGSF11 TFEB C1GALT1 ITGB8 PRKCA CD46 MTMR7 JARID2 CLASP2 HIBCH TP53TG5 RASA1 MT-ND2 NKAIN2 ZNF146 TRIO RPS6KA2 SOS2 ACYP2 H2AC6 NLGN1 SVEP1 PRRC2C ATM ENO4 CCSER2 TAFA5 MAPK10 LPP NBAS IQSEC1 KIAA1755 PTMA ARID1A NDE1 PI4KA PCNX1 SMAD2 PHF21A PAXBP1 SUN2 MTDH WDR20 SERPINI1 LANCL1 EVI5 UGGT2 PAPOLA KANSL1 ASPA PPP2R3A CHORDC1 PALS1 UBN2 NIPAL3 ARFGEF1 FNDC3A TET2 NOVA1 FNBP4 YWHAE SECISBP2L STAG2 RHBDD1 SLC13A3 DIPK1A STX16 ZC3H13 B3GAT1 MATN2 AHI1 BTBD3 HSD17B4 MOG PHF20L1 COP1 SLC38A9 UTY STARD13 FAM133B VPS8 SLCO3A1 RAB30 ITCH ANKS1B ETNK1 GRIK4 TCF12 TTC17 EIF4G3 SHPRH PPP3CA ZNF483 MAGI2 SPAG9 ARID4B DNM2 HMBOX1 ATP10B MAP4K5 RBM26 RAD50 LDLRAD4 CCDC144A MSI2 N4BP2L2 PTPDC1 CNTN2 SOS1 SCAF8 CERT1 CTNND2 CADM1 MYO6 SOBP KIF16B ANO4 COBL MEIS2 MAPRE2 NCBP3 GPHN MXI1 NT5C2 TPR INVS MYO18A TRIP12 SCD TESK2 DUSP16 LRRC8B LAMP2 MAL SLMAP SEMA6D DYNC1I1 CLTC GATAD1 COG5 NKTR CDK5RAP2 KIRREL3 NEK1 ROBO1 CDK13 DSCAML1 CNDP1 RNF111 VPS35L PTBP2 OTUD7A IBTK GPBP1L1 NEK7 DICER1 PDS5A ADGRB3 KMT2A HNRNPD ZNF397 RFFL APPL2 UBE2E2 ZNF652 DNMT3A EMC2 NBEAL1 APLP1 MRPS5 RFX3 SIPA1L1 ATL1 AFDN FAM120B RNF216 SLC6A1 FTCDNL1 ELP2 TF PCGF5 SEC14L5 PPP1R16B USP24 TAOK1 ACTN4 HSPA12A YWHAQ RNF130 UBE2B ATP1B1 RPRD2 SPIDR CDKAL1 MAN1A2 SH3PXD2B PNISR FOXO3 ELMO1 CTTN RNF169 SRGAP3 DIP2C TBC1D5 HECTD1 QTMAN SLC22A23 PTPN13 WWP2 PEX5L PTPN4 ATF6 PAK2 AGPAT4 AGAP1 SH3TC2 LMTK1 CREB5 MAPK6 CMSS1 HTRA1 PPP2R2B BACH2 MICU1 CRADD ZNF148 DYM BNIP3L ANK3 FBXO11 FOXO1 FAM13B ERC1 LPAR1 MITF AOPEP TAF1D NSD1 TNPO1 UBA6 LRPPRC CYRIB PTPRD PNPT1 UBE2D3 FARP2 PRRG1 RBPJ FCHO1 SMARCA5 DNAJB6 ZBED5 CNTNAP2 WAC FTH1 ANKRD17 PPP2R5E TMEM63A CUX1 MAPKAP1 TCF25 JAKMIP2 ENOX2 ACACA TMEM245 EPC2 ATRX MYO1D GRB10 SHB FNIP2 SETD5 RDX DDX5 CLASRP CTBP2 MTURN PDE8A DDX46 CEP290 FNIP1 CCNH DYNC1H1 WWP1 ATP9B ATG7 TMEM123 DYRK1A NASP ZHX3 MGAT5 HUWE1 ZNF518A KIF21A STOX2 ZNF532 ZFC3H1 EZH1 SUMF1 WHRN TTYH2 NAV2 OTUD7B RNF13 CBFA2T2 PPM1B ANKHD1 RNF38 MAGI1 RBM33 TRAPPC9 ARHGEF37 NBEA TMEFF1 LSAMP ADAM22 EFHD1 CDYL KLHL32 CLIP2 SLC30A9 ST6GALNAC3 NCOR1 STARD9 DIP2A NCKAP5 SERINC5 TMEM184B MIGA1 ARGLU1 TRIM2 SETX LRRC1 RFTN2 SH3KBP1 CNTNAP4 SLC9A9 SSH2 LONP2 SNCA KLF7 CRYBG3 TNKS PRKAR2A PCM1 MAN2A1 PPFIBP1 TPD52 SEC31A ANKRD36 TANC2 CHKA OPALIN LRRC7 TTC3 MTSS1 FMNL2 TULP4 C12orf76 FUT9 ABI2 CNOT2 ZNF280D CNNM2 ITFG1 DRC8 BIRC6 CUEDC1 ZBTB1 XPO1 IRF2 SLF2 PPFIBP2 OSBPL9 ZFHX4 LRP6 BBS2 CYLD GOLGA4 PLCL1 MLLT10 KIAA0232 GNG7 CALD1 PLXDC2 TRRAP SACS APBB2 TJP2 DPP6 MACF1 CCP110 GATM TNRC6A USP48 TUBA1A RHOBTB3 PHLPP1 STK39 RHOBTB1 BTAF1 FBN1 EVA1C ARHGEF10 TRIP11 PSPC1 NFKB1 ARNT2 ASXL1 HERC4 LRRC8D ELP4 ARID1B WNK1 RABGAP1L TMEM14B PREX1 PSD3 CLDN11 MDN1 NCOA1 RECK SON NRDC PALM2AKAP2 ARIH1 TSGA10 DMXL1 MPDZ PLAAT3 GRID1 DOCK1 ILKAP HIP1R AGTPBP1 FAM168A CDK18 NSMCE2 FUT8 TPPP TTLL11 CHD2 ATXN10 ALMS1 FAF1 ATXN2 CDC42BPA SLC25A13 MINDY2 DPYSL5 RTTN UBE2R2 TMCC2 EPN2 SMG6 TNRC6B GPI RABEP1 APBA1 PLD3 TRPM7 CEP192 ANKH SENP6 CHD6 MEGF10 CRYAB SPATA13 CDK17 MBP POGZ CLIC4 MTUS1 ZFYVE16 CTNNA1 PIK3R1 NPC1 MAP4K3 TRA2A TMTC2 SPART ABHD17B NCOA7 NEMF SEMA4D FRYL WDPCP NSD3 PREPL CEP97 XRN1 PTPRK AMPD3 CDH20 TUT4 SH3PXD2A ATG13 EPS15 AP3B1 ANKRD44 ZZZ3 DST CCNY URI1 PDE1A ANK2 CARNS1 RFC1 TTC14 KIF13B PHC2 CLDND1 AMD1 NUCKS1 NR3C1 RSRC1 PCMTD1 PLPP1 LIPA HNRNPU SPTBN1 PRKACB JAM3 DCUN1D4 MAP3K7 MT-CYB ZNF721 ZNF536 MYO9A UBE2K AKAP9 VRK2 LRBA MOBP FEZ1 NFATC3 TTLL7 CTIF ATOSA MKRN3 PPP1R12A ZCCHC24 P2RX7 NAP1L4 MYO5A AMER2 BCLAF1 PLEKHH1 PUM3 PPP2R2C LSS POC1B NLK SGCD KMT2E DENND4A LCOR JAKMIP3 NAP1L1 COMMD10 ACBD6 R3HDM2 HBS1L OSBP2 CBFB ATP11A ZDHHC14 USP40 ANKIB1 ARMH4 GIGYF2 ERMN PDE4DIP PRMT2 SMCHD1 ANKRD12 JAZF1 BIN1 FRMD4B SLC1A3 LRP4 SYT11 CTNNA3 GTF2I PWWP3A BICRAL ARID5B ASH1L AGO2 PEAK1 ZNF451 MLH3 SPIRE1 SCD5 MT-ND3 ZKSCAN1 CTDSPL2 ZNF292 RAPGEF6 ARHGAP5 ATG2B SIRT2 ASCC3 MED27 BDP1 WDR70 TFCP2 OGT ARMC8 TCF20 TRAPPC12 MGA SLC5A11 ZRANB2 FBXL17 PIK3C2B GSK3B DNAJC1 TAX1BP1 VPS53 FYN PPM1K ADGRL3 AKAP6 SMG1 SHTN1 PHF14 SSBP3 RALGAPA2 ARHGAP17 XRRA1 DENND1A RUFY2 PPP1R21 DPF3 CECR2 ROCK1 MAT2A BLTP1 WDR7 PAN3 CYP7B1 MTREX LSM14A TANC1 PER3 GAREM1 RPAP2 FANCL ELF1 BTBD9 MKLN1 ARHGAP21 GOLM2 PHYHIPL DIXDC1 FAXDC2 PDZD2 SF1 GSN SHROOM4 SENP7 NCKAP1 PRDM2 TBC1D12 ANXA4 MPHOSPH8 FAM135A CLMN LAMA2 MTX2 SH3RF1 RAB7A ATP8A1 SEPTIN8 NRF1 HIVEP2 GPRC5B ASTN2 HBP1 KIF13A AGO3 ENOX1 RFX7 ADARB2 CTTNBP2 PLD5 PHLDB1 R3HDM1 KMT2C SRRM1 ZEB2 SEM1 ZNF207 NXPE3 KAT6B PLEKHG3 DIP2B COLGALT2 CERCAM CDH13 FHIT PIAS1 MED13 EDIL3 ADNP MICU2 NCOA6 RELCH SMARCC1 ZDHHC17 ZHX2 CDC42BPB CDH2 MTFR1 TSPAN5 DOCK4 PRRC2B IL1RAPL1 RAD51B FAM13C PHKB ELAPOR2 RALGDS HDAC4 BMERB1 PRR14L ZMYND8 DNM3 KTN1 BABAM2 ERBIN FTO APP RERE CPLANE1 PTPRA LUC7L2 RIF1 CNKSR3 ARHGAP23 MBOAT2 DEPTOR ARHGAP22 PTGES3 MAP7 GDAP1 ITPKB GLTP CAMK2N1 PIK3C3 TBL1XR1 LRRFIP2 HOOK3 ENAH MAP2K4 KCNJ2 FOXJ3 SREBF2 PLP1 ITPK1 APOLD1 CPEB1 PDE7A LPGAT1 IQGAP1 RTN4 LIMCH1 TCF4 ATG4C PDE1C SAMD12 KMT5B GRM3 PCCA CREBBP PPP4R3B DOCK10 GCLC PPP2R5C ASAP1 RTN3 SPEN NFASC LGR5 CAMKMT TRIM33 AIG1 PPP4R2 EEPD1 RPS6KA5 ENOSF1 NFAT5 ZDHHC21 MARK3 RBMX TMEM98 ZNF638 CPSF6 DPYSL2 AFF4 AAK1 DLC1 USP54 MBD5 COMMD1 DPYD PKN2 KCNH8 ANAPC5 CSPP1 ACSL3 BRWD1 ZDHHC11B HEPACAM POLR2F THOC1 BCKDHB L3MBTL4 ZNF407 SGK3 GAB2 KIAA1958 BBS9 TRPS1 DNAJB2 ARB2A ZC3H6 RC3H1 HNRNPC FUBP1 AKT3 PPFIA2 RAB6A ADK ST18 CAMSAP2 BRD10 MBNL2 MLLT3 PUM1 SFPQ SRGAP1 SPECC1 PTPRS APPBP2 ST3GAL5 MOB3B TSPAN15 ABL1 ABHD6 CCDC91 TARS3 HSP90AA1 SNX13 SCARB2 TMEM131 KLHL3 XRCC5 RPS6KC1 GPSM2 UBE4B TRPC4AP ERCC6L2 SESTD1 NDUFAF6 FA2H ANKRD28 MYO9B PDE4D TMEM260 ATP6V0A1 PSME4 GRIA2 NAV1 NECAB1 TPP2 NT5DC1 NFIA FGF1 PSMD1 NAALADL2 MEF2A PXK MON2 HNRNPA3 GLDN PIP4K2A SLC35D2 BTRC CBR4 TCP11L2 MARCHF7 PHF3 UVRAG NINJ2 SMC5 CD47 FAM124A JMJD1C RAPGEF2 SLC4A8 SPATA6 U2SURP ARID2 NKX6-2 PPP6R2 CPEB2 ADSS2 C9orf85 MED13L CEP170 LARGE1 RGL1 WASHC5 RALGPS1 RTN1 NDFIP1 PSEN1 SRSF5 SRPK2 REV1 PTP4A2 VPS54 EHBP1 NEO1 CLEC16A CHN2 USP31 TACC1 BBX ATP9A SEMA6A NCOR2 CDK19 NPAS3 NEGR1 ZNF365 MYRF DTNB PTK2 KIAA1328 SPIN1 ANLN TNRC6C SNX9 PRKN MBTD1 IFT88 PPM1H ARHGAP35 DMD SNX29 VPS13C CD22 KANK1 ZNF91 GAB1 WIPF1 CCDC66 CSNK1A1 COL4A5 KAZN TMC7 CDKL1 PHIP SLC23A2 HERC1 SUPT3H CUL3 RAB2A EP300 RBM5 FOLH1 HIP1 KAT2B ZFR CAMTA1 PRH1 TTL SORT1 EPB41L2 HERC2 IMMP2L LRRC4C SPATS2L AK3 TRIM44 PSAP HIBADH GPR137C PPP2R2A FOXN3 TMEFF2 ANKRD13C CNOT4 MYCBP2 RABGEF1 ANKRD11 GPM6B INPP1 NR2C2 CNP ZMYM2 LYST CAST RCOR3 SIK2 MRTFA KLHL24 LRCH3 NCAM1 PIEZO2 UPF3A SETD2 PLLP DOCK5 NCAM2 JAK1 AGFG1 PPP1R9A SIK3 PWWP2A SMURF1 PPP1R12B ADD1 AUTS2 FKBP5 SPP1 FAM107B HS3ST5 SGCE FAM193A KDM4C GRID2 OCIAD1 DDX6 KLC1 TMEM165 NDUFA10 STK3 LRRC63 TRAPPC10 EEIG1 CUL1 FGFR2 MAP3K2 CUL5 CPEB3 SESN1 PADI2 STRN DENND5A CENPC CEP85L RBM6 SH3GL3 CEP350 FUS ECPAS IWS1 GNB1 DOP1A REV3L GALNT13 METTL15 GNAI1 CRTC3 TMEM117 ACER3 CADM2 BCL2L1 HYCC1 TMEM135 ARFGEF3 TBCA ZNF37A OGA NDRG2 PDE4B SLC24A2 YPEL2 ERBB4 SND1 TLK2 SUGT1 GLG1 ARAP2 PKD2 SDCCAG8 TBCD TAOK3 CREBRF KANSL1L WDFY3 EMSY TNIK BCAS1 TIAM1 MARCHF1 KLHL4 C21orf91 USP15 MVB12B WSB1 DLG2 KIZ BOD1L1 PKP4 NIPBL UNC5C RB1 CACNA2D1 STAG1 SPG11 KIF2A PLEKHM3 GARNL3 MICU3 SPECC1L FAR1 SFSWAP RAB40B SLC39A11 SSBP2 VPS41 DIS3L2 ZBTB20
Column: 41467_2024_47867_MOESM13_ESM.xlsx-nCI-PD_oligo03-primerid

Paper: PMC11059185 (part 3 of 6)
